Paper: PMC9465078
Gene lists read by software from the paper's tables and supplementary files (Rummagene). Names were converted to human gene symbols, whatever the organism studied; row order is not kept.

Column: fmolb-09-942636.nxml--miRNA
Caption: indirectly affect EMT induction and the progression of metastases in OSCC, as shown in **Table 2**  LncRNAs interact with miRNAs in OSCC cells to shape the EMT inductionmiR-365YBX2HOXC13KLF9FZD4—FN1YWHAZPPM1ALet-7amiR -21SOCS5/SOCS6CCND1
Genes (8): PPM1A, KLF9, FN1, HOXC13, YBX2, FZD4, YWHAZ, CCND1
